Paper: PMC11033278
Source: Rummagene, which extracts columns of genes from supplementary tables. Genes are given as human symbols even where the study used another organism, and not in the table's order.

Column: 41598_2024_59907_MOESM1_ESM.pdf-0-LMRGs
Genes (36): COG8 COX16 CYP27A1 DNM1L EMB HPDL HSD17B10 KARS1 LDHA LDHAL6A LDHAL6B LDHB LDHC LDHD MT-CO1 MT-CO2 MT-CO3 MT-ND1 MT-ND4 MT-ND5 MT-ND6 MTRFR NDUFAF3 NDUFB8 NDUFS2 SCO2 SDHB SLC16A1 SLC16A3 SLC16A7 SLC16A8 SLC5A12 SLC5A8 SQOR SUCLG1 SURF1

Column: 41598_2024_59907_MOESM1_ESM.pdf-1-ACAD9
Genes (41): ACADM AKR1D1 B3GALNT2 B4GAT1 CALR CD46 CFH CFI CHEK2 COL4A1 CPT2 CRPPA DAG1 FKRP FKTN FLI1 GAA GATA1 GATA2 HBB HLA-DRB1 HMOX1 INPP5K IRAK1 JAK2 KCNN4 KY LARGE1 LIPA LPIN1 LYST MPL MVK MYC OCRL PIEZO1 PIGA PITRM1 PLA2G6 PLEC PNPLA2

Column: 41598_2024_59907_MOESM1_ESM.pdf-2-POMK
Genes (42): AIFM1 ALDH4A1 COA8 COQ8A COX10 COX14 COX15 COX20 COX4I1 COX6B1 COX8A DARS2 ECHS1 FOXRED1 GFM1 GFM2 HTRA2 LIPT1 MRPL3 NDUFB10 NDUFS4 POMT1 POMT2 RB1 RHAG RHCE RHD RPS14 RXYLT1 SIL1 SLC19A1 SLC25A13 SLC4A1 SLC7A7 SPP1 STAT4 TCIRG1 TET2 TP53 USB1 VPS13A ZNFX1

Column: 41598_2024_59907_MOESM1_ESM.pdf-3-LONP1
Genes (40): COXFA4 LRPPRC MDH2 MECP2 MPV17 MRPS34 MT-ATP6 MT-ND2 MT-ND3 MTFMT NARS2 NAXE NDUFA1 NDUFA10 NDUFA11 NDUFA12 NDUFA13 NDUFA2 NDUFA6 NDUFA8 NDUFA9 NDUFAF1 NDUFAF2 NDUFAF4 NDUFAF5 NDUFAF6 NDUFAF8 NDUFB11 NDUFB3 NDUFB9 NDUFS1 NDUFS3 NDUFS6 NDUFS7 NDUFS8 NDUFV1 NDUFV2 NUBPL PDHA1 PDHX

Column: 41598_2024_59907_MOESM1_ESM.pdf-4-PET100
Genes (43): AARS2 ACAT1 ACAT2 ADAMTS13 AGK ATAD3A ATPAF2 BCS1L C1QBP CA5A CARS2 CHCHD10 CLPB COQ2 COQ4 COQ9 COX5A COX6A2 CYC1 DGUOK DLD DNAJC19 EARS2 FARS2 FASTKD2 FBXL4 FDX2 PET117 PNPT1 RARS2 RMND1 SDHA SLC13A3 SLC19A3 SLC25A19 SLC25A4 SLC39A8 TACO1 TIMMDC1 TMEM126B TRAPPC12 TRMT10C TXN2

Column: 41598_2024_59907_MOESM1_ESM.pdf-5-GOT2
Genes (40): GTPBP3 GYS2 HIBCH HMGCL HS6ST2 ISCA1 ISCU LIAS LIPT2 LYRM7 MICOS13 MIPEP MPC1 MRPL12 MRPL44 MRPS14 MRPS16 MRPS22 MRPS28 MTO1 NDUFC2 NFS1 NGLY1 OGDH PC PDP1 PDSS1 PDSS2 PHKG2 PMPCB PNPLA8 PNPO POLG POLG2 PUS1 PYGL RARS1 RNASEH1 RRM2B SCO1

Column: 41598_2024_59907_MOESM1_ESM.pdf-6-SERAC1
Genes (26): IFT56 SFXN4 SLC25A10 SLC25A26 SLC25A3 SLC25A42 SOD1 SYNJ1 TANGO2 TARS2 TIMM22 TIMM50 TK2 TMEM70 TRMT5 TRMU TSFM TUFM TWNK UQCC3 UQCRB UQCRC2 UQCRQ WARS2 YARS1 YARS2

Column: 41598_2024_59907_MOESM1_ESM.pdf-7-Unnamed_0
Genes (9): FLI1 GATA2 ID1 INPP5K KCNN4 NDUFB3 NDUFS3 PC PIGA

Column: 41598_2024_59907_MOESM1_ESM.pdf-8-Unnamed_0
Genes (6): SCO2 SLC16A7 SLC25A4 TCIRG1 TSFM UQCRQ

Column: 41598_2024_59907_MOESM1_ESM.pdf-18-PIGA
Genes (5): PIGA SCO2 TCIRG1 TSFM UQCRQ

Column: 41598_2024_59907_MOESM1_ESM.pdf-18-CEBPB
Genes (13): CEBPA CEBPB CTCF ESR1 FOXA1 MAX MYC NR3C1 NRF1 RAD21 SPI1 STAG1 USF2

Column: 41598_2024_59907_MOESM1_ESM.pdf-19-PC
Genes (5): PC PIGA SCO2 SLC16A7 SLC25A4

Column: 41598_2024_59907_MOESM1_ESM.pdf-21-IGF2BP1
Genes (6): IGF2BP3 RNPS1 SCAF4 SCAF8 YBX1 YTHDF1
